Source: Rummagene, which extracts columns of genes from supplementary tables. Genes are given as human symbols even where the study used another organism, and not in the table's order.

Genes (191): ABCE1, ABHD10, ACSL4, ACTBL2, ADPRHL1, AKR1B1, ALDH4A1, ALDH5A1, AMY1B, ANPEP, APOE, APOL2, ATP5PD, ATP6V1E1, B3GLCT, BAG3, BCL2L13, BPGM, BSG, CA1, CA3, CAP1, CAPG, CAPN2, CAT, CAVIN4, CCT3, CD44, CD47, CDC37, CDK5RAP3, CFD, CFI, CLASP2, CLEC3B, COL12A1, COL15A1, COL6A1, COL6A2, COQ6, CORO1B, CORO1C, CPS1, CRAT, CRKL, CRYAB, CSTA, CTSD, CUTA, DAG1, DAP3, DDAH2, DDX19B, DECR1, DHRS4, DHTKD1, DNAJB6, DTYMK, DYNC1I2, ECHS1, ECI2, ECM1, EHD1, EHD3, F13A1, FARSA, FECH, FGL1, FHL2, FITM2, FLII, FSCN1, GANAB, GCLC, GGT5, GLRX, H2AC18, H2AC21, H2AZ1, HADH, HBA2, HBB, HBD, HMGB1, HNRNPA0, HRG, IAH1, IGFALS, ISOC2, ITIH1, IVD, KARS1, KRT27, LAMTOR1, LMNB1, LMNB2, LMO7, LOXL1, MAOA, MAP4, MCEE, MIMS1, MLIP, MOCS2, MRPL28, MRPS5, MYH14, MYL2, MYL4, MYOM1, MYZAP, NACA, NCAM1, NCEH1, NDUFA7, NDUFB1, NDUFB3, NEXN, NIPSNAP3B, NIT2, OCIAD1, ORM2, PARVB, PDCD6, PDIA4, PEA15, PGAM5, PGLS, PGLYRP2, PGM3, PLGRKT, PPIB, PPM1K, PPP3CA, PRDX2, PRDX4, PRKDC, PROB1, PSMA1, PSMA3, PSMB2, PSMB5, PSMB6, PSMC1, PSMD1, PTGES2, PTGIS, RAB18, RAB21, RANBP1, RDH13, RPL10A, RPL28, RPL5, RPS14, RPS20, RPS21, RPS6, RUVBL1, S100A4, S100A8, SAA4, SEC22B, SERPINC1, SERPIND1, SHMT2, SNRNP70, SOD3, SORBS1, SORBS2, SPATA20, STOML2, SYNE1, SYNPO2L, TAGLN2, TANGO2, TECRL, TGFBI, TIMM9, TLN1, TNC, TNNI3, TNNT2, TOM1, TOMM22, TPRG1L, TTR, UCHL5, VAPB, VPS35, WFS1
Column: ijms-21-06832.nxml--ID
Caption: 0.05. Of these, 105 proteins were downregulated and 91 upregulated in the irradiated samples (**Table 1**)  Significantly deregulated proteins in irradiated cardiac left ventricle proteome. The proteins listed in the table were identified and quantified by two or more unique peptides; fold changes and p-values are shownCFDPGLYRP2AMY1BCDK5RAP3SHMT2APOL2LMNB1CLEC3BTOM1TANGO2PPP3CATAGLN2CAP1IGHV3-49NCAM1PGLSCOL12A1DDAH2TPRG1LCPS1BPGMABCE1KRT27ECM1CFIIGHV3-7SERPIND1CLASP2IAH1CD44PSMB2PDIA4IGFALSORM2MOCS2SOD3HIST2H2AAF13A1APOEPARVBCORO1BPSMB5IGLV3-19CUTAFSCN1CORO1CCAPN2TGFBIANPEPSERPINC1DHTKD1COL15A1GLRXCAPGGGT5PDCD6COL6A1ITIH1S100A8ATP6V1E1CATCOL6A2PSMC1PTGISEHD3STOML2PSMA1HIST2H2ABMRPL28PRDX4TLN1PEA15EHD1SEC22BTNCTTRHBDPRKDCPSMA3HBBCA3S100A4H2AFZDAP3PSMB6PPIBHRGGANABCA1VPS35HBA2BSGALDH5A1RPS14HMGB1PTGES2COQ6ADPRHL1MYH14DECR1LMNB2MYL2NEXNPROB1MYOM1RUVBL1RPL5ALDH4A1PRDX2TNNT2ECI2HADHDHRS4CTSDSORBS1KARSNDUFB1BAG3RAB21MAOAPGAM5TIMM9ATP5HTNNI3RPS6FLIIVAPBCRYABAKR1B1ABHD10RPL28NCEH1LMO7NIPSNAPADAG1MURCLAMTOR1NDUFB3CCT3RPS21DDX19BRDH13FHL2WFS1ECHS1PLGRKTIVDRPS20HIST2H2BCPSMD1MCEEPPM1KUCHL5SYNPO2LNDUFA7NIT2FAM210ACRKLDYNC1I2RPL10ASYNE1SORBS2NIPSNAP3BHNRNPA0MRPS5FECHTECRLFARSASPATA20RAB18DNAJB6SAA4NACAFITM2MAP4MYZAPISOC2ACTBL2TOMM22BCL2L13CDC37CRATMLIPACSL4CD47B3GALTLRANBP1CSTAGCLCSNRNP70DTYMKPGM3MYL4OCIAD1FGL1LOXL1

Paper: PMC7555548
